Paper: PMC9213508
Source: Rummagene, which extracts columns of genes from supplementary tables. Genes are given as human symbols even where the study used another organism, and not in the table's order.

Column: 42003_2022_Article_3564.nxml--Gene
Caption: identified five novel genes not previously reported as having associations with AD pathogenesis (Table **5**)  List of the novel genes from the transcriptome meta-analysisC1orf162NOCTTIGARSCINBOC
Genes (5): NOCT, SCIN, BOC, C1orf162, TIGAR
